Gene lists read by software from the paper's tables and supplementary files (Rummagene). Names were converted to human gene symbols, whatever the organism studied; row order is not kept.

Genes (392): LRIG1 ANGPTL2 BLVRB ADAMTS1 ITGA10 FBN2 GPM6B ENC1 THBS1 ADGRL2 DKK3 ZIC2 CXCL14 ID3 HLA-DQA2 PCSK5 NR3C1 WWP2 DSG2 COL1A2 CDC42EP3 SPAG5 GEM FN1 CAMK1 BGN FOXF1 LGALS3BP TLE3 SHB IGF1 H2BC21 KRT5 NFIB ZIC1 CSRP2 PLA2R1 LGI2 CCDC80 COL12A1 APCDD1 MTR CCL2 TSC22D1 COL6A1 PLXDC2 ANOS1 GRIK2 F2R TSC22D3 SFRP4 ALX1 NRGN NEFL FZD7 ADAMTS14 OLFML2B H2BC12 TNFRSF19 N4BP2L1 INMT S100A10 MMP11 COL4A5 VAMP5 NBL1 SPARC USP53 DOCK6 CACNA2D3 VCAM1 PDGFRL UGGT2 FAM13A COL5A2 ABHD2 F3 TSKU KRT25 SHMT2 VASH2 GPR141 TTYH2 PLAU STAT6 NRG1 INHBA SLITRK3 FHOD3 PXDN COL17A1 ANTXR1 BBS2 BCHE USP32 RNF144A XRCC1 CH25H TNNT3 ALPI KLHDC8A CTSE SRPX2 TRA2A COLEC12 ATF5 PRPS2 C1orf198 COL9A3 ERBB2 CDS1 MPEG1 TWIST1 RGS2 TUB GREM1 C1QTNF6 JDP2 CD276 RUNX2 LRRN1 ITGA4 APOD IGDCC4 SCUBE2 CCN1 PRKACB CLIP4 PCSK1 SFTPC EMID1 CTHRC1 VCAN ADAMTSL2 ELOA ITM2A SPOCK1 MYO9B WFDC1 TGFB3 PRKCD SPON1 PLCXD2 SLC39A4 PLS3 TDO2 SYNPO TTLL4 CDC42EP4 MYH9 MGST1 EDNRA CDH24 GALNT13 KCNK2 FOSL2 CTSC BTG2 LHFPL6 HOXB6 COBLL1 MYL9 NCS1 TOX ROPN1L GLT8D1 ELL2 SELL TMEM119 SOX9 RTRAF FILIP1L SDC2 PTHLH EGR1 PRDX4 BACH2 MRPL33 CHRDL1 MCAM SERPINH1 FSTL3 HLF ADAMTS2 DPP8 MSI2 FMOD COL6A2 SMPD3 SLC22A3 ACSL5 KLF9 MFAP2 NREP DDR1 SMOC2 COL11A1 PTGER3 SIGMAR1 MSANTD3 EFNB1 ASS1 GPRASP1 NPTX2 AXIN2 THY1 GLIPR2 WDTC1 CTSK MCOLN3 OGN DPP4 GSE1 NT5DC2 ADAM12 ROR2 EGFLAM LRRC32 SYTL2 QPCT ENTPD3 VMP1 PTN MERTK PSD3 RAB31 DPYSL3 LMO7 PRRT2 ARHGAP28 DSP NRG2 CACNA1D GSN PODN NUAK1 NAB1 DPYD MEOX2 TRIP6 FZD1 SORBS1 ID4 ANK3 TBX15 FGF7 P4HA2 AKAP12 PLXDC1 FKBP5 VGLL3 PERP PIEZO2 TRERF1 ERAP2 ITGB5 P3H1 H2BC11 MDK GUCY1A1 SDC1 TPR FNTA FOXG1 PDIA5 PDLIM3 SGCE TGFB2 HPS1 CD9 GOLM1 DPT ZNF521 GREM2 FARP1 GPNMB MN1 NRP2 CBLN2 TNFRSF12A THBS2 PRELP SULF1 CRISPLD2 NAV1 MARCKS H2BC5 PARP10 AHR KDELR3 CEACAM1 COL16A1 AEBP1 ALDH1A1 OSBPL3 CYP3A5 AMPH MACIR RARB LOXL1 FHL2 SOCS3 MYL1 EPS8 LOX BHLHE41 PRRX1 TENM4 RGS7 KLF6 DIP2C SPATC1L COL3A1 BDKRB2 NCOA2 HSD11B1 KREMEN1 MYBL1 GLT8D2 RCAN2 C1orf21 AIMP1 LRRC15 TSPAN7 DIRAS3 LRRC17 CREB3L1 SMPDL3A TMT1A MEGF6 CDH11 GASK1B CNTRL NR4A1 FGF12 MAFB TSHZ1 FBLN2 CNTN3 LUM PITX2 PMEPA1 PMP22 DUSP22 RHOBTB1 NKD2 ELN PCSK2 CCN4 TAGLN2 PALLD PLEKHA4 GJA1 ARHGAP25 ARL4C SLC37A4 APLNR PLXNA2 SCNN1A LGR4 TXNIP CCN2 TGM2 SSX2IP MYO10 NFIX CALD1 PROC CD36 TSPAN13 PLPP3 ELF3 HEY2 BASP1 RARRES2 CLIC6 ITPR2 ARHGAP6 PRC1 IL1R1 PCYOX1 CNN1 GALNT15 KBTBD11 DMXL2 KIT LCN2 FZD2 USP6 CRIP2 SLC40A1 COL1A1
Column: 1471-2164-13-619-S2.xlsx-Stroma-symbol

Genes (391): COL6A2 GREM2 CTHRC1 USP53 LGALS3BP TRERF1 BTG2 ITGB5 OSBPL3 LCN2 MN1 BCHE TSC22D3 ALX1 CCN2 CBLN2 FILIP1L DPT ROR2 LRRC32 VCAN TNNT3 APLNR P3H1 ITGA4 COLEC12 PDLIM3 EDNRA SYTL2 ELN DSG2 TOX VMP1 CCN4 TUB TAGLN2 FBN2 MYL1 STAT6 VGLL3 MSI2 TSC22D1 COL3A1 CRISPLD2 COL4A5 H2BC12 INHBA FNTA NR4A1 RGS2 FOSL2 PTGER3 NFIB THBS2 SFTPC ERBB2 FGF12 CH25H SYNPO F3 COL9A3 CD36 IGDCC4 CDH24 SFRP4 C1orf198 IGF1 SLC37A4 DIP2C H2BC5 DIRAS3 TSPAN7 SDC1 ALDH1A1 COL6A1 C1orf21 SMPD3 CTSC COL16A1 ERAP2 DKK3 ATF5 EMID1 SPATC1L BASP1 EGFLAM ZIC1 SSX2IP TSHZ1 CD9 ITGA10 HSD11B1 MPEG1 RARRES2 PARP10 ADGRL2 PLXDC1 PCSK5 ADAMTS2 ZIC2 PDGFRL FOXG1 MYBL1 GPNMB ARHGAP25 GEM BBS2 PMEPA1 ROPN1L KIT PHLDB2 CSRP2 LRRC17 WDTC1 CXCL14 ASS1 ELOA MYH9 PTHLH NRG1 SULF1 LGI2 TDO2 GSN CCDC80 ADAMTS14 SOX9 PLA2R1 C1QTNF6 PLAU OGN NCS1 GRIK2 GOLM1 DOCK6 TGFB2 SDC2 SMOC2 CRIP2 VCAM1 LUM SLC39A4 TBX15 N4BP2L1 SPOCK1 ADAMTS1 GREM1 H2BC11 TENM4 CNTRL MCOLN3 H2BC21 AEBP1 SCNN1A AHR MDK THBS1 PRELP TRIP6 TNFRSF12A FZD1 AXIN2 CDC42EP3 CCL2 ENC1 FN1 KRT5 ADAMTSL2 KLF9 SMPDL3A BLVRB AIMP1 NRG2 KBTBD11 CD276 LRRC15 ARL4C NAB1 KRT25 MMP11 TMEM119 MEOX2 RAB31 FBLN2 SELL PCSK2 TRA2A EPS8 BGN CNN1 ABHD2 OLFML2B GSE1 PLPP3 EFNB1 TPR DPYSL3 LOX CTSE CDS1 CNTN3 FZD7 FMOD KDELR3 FSTL3 LRRN1 CHRDL1 ACSL5 TLE3 PCYOX1 BHLHE41 S100A10 ID3 PLS3 THY1 COBLL1 TTYH2 WWP2 FHL2 DPP8 SERPINH1 NAV1 JDP2 TSKU GLT8D2 NUAK1 LOXL1 NT5DC2 RHOBTB1 CAMK1 MGST1 MERTK PROC GUCY1A1 APOD MACIR COL12A1 CACNA2D3 ITM2A PLXDC2 NPTX2 SRPX2 GLT8D1 MFAP2 TMT1A SGCE PXDN PRRX1 FARP1 COL1A1 PMP22 BACH2 DPP4 WFDC1 GPRASP1 PERP USP6 CDC42EP4 ITPR2 LRIG1 COL17A1 CALD1 TNFRSF19 GPM6B TGFB3 DDR1 PIEZO2 CACNA1D MTR TSPAN13 TWIST1 RTRAF ELF3 ARHGAP28 MAFB PRC1 PSD3 SPARC KLF6 SLC40A1 PRPS2 LHFPL6 RGS7 GASK1B RARB EGR1 PCSK1 CYP3A5 NRP2 CREB3L1 PRKCD ELL2 GJA1 PTN PALLD COL5A2 RUNX2 MYO10 SHB MYO9B NFIX ANTXR1 PLEKHA4 SLITRK3 HLA-DQA2 PODN LMO7 DSP MEGF6 ADAM12 PDIA5 HOXB6 PLXNA2 SOCS3 MINDY4 GALNT15 SIGMAR1 ALPI PRKACB KCNK2 MCAM COL11A1 GLIPR2 CTSK RCAN2 SPAG5 XRCC1 KLHDC8A COL1A2 ANK3 FAM13A PITX2 AKAP12 CDH11 PARM1 NCOA2 CCN3 HLF F2R RNF144A DPYD ARHGAP6 USP32 P4HA2 ANOS1 ZNF521 CLMP IL1R1 CCN1 VAMP5 CLIP4 TTLL4 SCUBE2 HPS1 MYL9 MSANTD3 FGF7 SYT7 ENTPD3 DUSP22 EPDR1 BABAM2 SORBS1 BDKRB2 FKBP5 UGGT2 QPCT CEACAM1 PRRT2 NREP SHMT2 NR3C1 GALNT13 AMPH TGM2 NRGN LGR4 PRDX4 VASH2 HEY2 ANGPTL2 APCDD1 FOXF1 NKD2 KREMEN1 ID4 DMXL2 CLIC6 SLC22A3 FHOD3 FZD2
Column: 1471-2164-13-619-S2.xlsx-Stroma-ensg

Genes (361): ANLN CCDC85C NVL ELAPOR1 TATDN1 SPTSSA TSPAN15 CCDC92 KIF4A PLCH1 SLC25A16 SSX2IP AMOTL2 DDB2 STX6 PDLIM5 AFDN SH3KBP1 GSTO2 SMAD1 SMPD1 PDE4DIP FBXO3 JPT1 ST3GAL2 NT5E PLEKHG2 GRHL2 NAA25 IL20RA TSPAN12 ATP2B1 COX6C MTX2 ANTXR2 PLK2 PPP3CA SORBS2 ZMYM2 SNRPE PPP1R9A FOXA1 BZW2 MATCAP2 LTF SEMA3F NHERF1 TJP3 GRHL1 KIF16B FNBP1L LGR4 ADAMTS7 KCTD3 EMP3 ERMP1 SOX6 BTG1 TSPAN2 TULP4 SH3BGRL3 CHST7 PAWR VEPH1 TRIO RAB25 TCEA3 DSCC1 CENPA EPG5 FLII ZG16B AGR3 TOM1L1 EIF1 PTPRA BPNT1 MARVELD3 CRISP3 PSD PIN4 FAXC SHANK2 GGCX KRTCAP3 TM4SF18 PRRG4 CTNNB1 ST3GAL5 MPZL2 CCDC34 KCNK1 MACROH2A1 KNOP1 HMGXB3 CAPN13 JPT2 RPL39L PARD3 TC2N KDF1 GPR137C DYM TOX3 HES1 FXYD5 MAP7 PPM1H FAM114A1 USP43 LNX2 NFRKB PBX1 CCL15 APOBEC3F EXPH5 CTBP2 MAGI1 PTGS1 DEFA3 NOS1AP PPFIA3 TMED5 RHPN2 CCL14 PDE4A CDK17 PAK3 POLR2A SYNE4 PODXL KLF12 DCAF12 PROM2 NTN4 ATP1B1 ERI2 ARHGAP24 ULK2 IDH2 CENPF TUT7 PTPRF UBE2C WWC1 POLA2 ISCU ARHGAP29 HIPK2 DTX1 EPB41L5 LIX1L DSC2 BIRC5 LPGAT1 EIF2B5 CYGB MECOM MRPL13 GCNT2 TK1 CGN SH2B3 RPRD1A SDR16C5 MCM4 SYDE2 MYO5C PRLR GAS7 ENSA ELAVL2 FSTL4 CDS1 NKX3-1 TPD52 HID1 ZNF827 C3orf52 FOXO1 SERTAD4 RDH13 TCHP SMYD3 EBF1 SLC39A4 KLF13 GINS2 TMPRSS3 TMSB15A KLF7 MAML2 PLS1 LRATD2 ERBB3 DNM1 MYO6 IFNAR1 IFT81 WWP1 LRRC1 IRX5 ELF3 BICD1 VIM ENAH SPINT2 THAP10 BTBD8 IRX3 CHMP4C MAP3K13 TESMIN EIF4ENIF1 BCAM BAIAP2L1 HPS1 INPP4B EPHB3 FKBP5 TM4SF1 CCND2 ARID1B MARVELD2 MAGI3 ARHGEF2 BIN1 ZEB2 NUP188 RASSF7 FRK DHRS11 FANK1 BASP1 GPR37 BSPRY IFFO1 FMNL2 PER1 OVOL2 PTTG1 IRF6 CAP2 MAP4K4 MNS1 SHROOM3 MAL2 PIK3R3 TENT4A PARD6B SLC16A14 EPN3 AIF1L CHST11 NEDD4L MEF2A HILPDA TMEM106C IRF5 GTF2H5 POU2F2 PGM2 TRPS1 MIS18A EPB41L4B ZBTB16 ABR KIF9 AGR2 RASEF CISH GPATCH2 DDIT4 KIF1B NFIA QKI NDST2 COBL DYNC2I2 TNRC6B TOP2A GCNT1 ZNF85 ESRP1 F11R ZNF750 VASH2 CSE1L MB CHST2 EFNA1 STC2 TCIM CNR1 PRR5 NEK2 ZNF335 ANO2 FYN CBX2 MYCBP2 SLC22A5 LUZP1 TLR4 SPDEF PATJ CREB3L4 NFATC3 TSPYL5 DEGS2 FRAS1 KDM5B KLHL27 TMEM255B PLPP6 CDC25A NPNT CDCA2 EPCAM CACNA1G PLCB4 FRMD3 ARID5B JADE2 LRP11 ZNF823 SHB ZNF77 OAZ3 MLF1 KPNA3 CYB561 EDN1 CPS1 SLC38A9 MCM2 EMC2 SH3RF1 PAX9 JAG2 SLC11A1 ZNF90 CASK TRAM2 CISD3 SUV39H2 TRAPPC6A SSBP2 GGCT C2 VAV3 PKIB KIAA1217 LIMCH1 GRB14 IGSF3 FGFR2 GATA3 CDC50B ROGDI RERE
Column: 1471-2164-13-619-S2.xlsx-Mammosphere-symbol

Genes (362): TRAM2 ERBB3 TMED5 CYGB CACNA1G DYNC2I2 AIF1L TJP3 PLS1 NVL EIF1 HMGXB3 ZEB2 HES1 KCTD3 MIS18A CAP2 CTNNB1 THAP10 PGM2 FRAS1 C2 NAA25 ARHGAP24 SLC39A4 WWP1 F11R TCIM DYM JADE2 FSTL4 EIF2B5 ENAH TSPAN12 FRK FOXO1 EMC2 CHST2 MYO5C ELAPOR1 GLYR1 SH3RF1 LUZP1 MEF2A KCNK1 ABR BCAM GPATCH2 SLC16A14 TNRC6B KLF13 LGR4 GATA3 GPR37 CNKSR3 CYB561 MTX2 PROM2 NUP188 EFNA1 MAML2 SPDEF BTG1 CTBP2 IFNAR1 MAGI3 PSD KIF9 RPL39L ANO2 SLC25A16 MLF1 EPG5 PKP4 PPP3CA GRB14 CRISP3 QKI ANLN ZNF823 PTPRA CAPN13 PBX1 TCHP EPN3 FGFR2 IRF5 EPB41L4B KLHL27 RPRD1A KNOP1 ULK2 MAP3K13 LIMCH1 NFATC3 SLC11A1 ESRP1 PLK2 PRRG4 DEGS2 PIK3R3 CCND2 VIM PDE4A MRPL13 PPM1H POU2F2 MYCBP2 SH2B3 GAS7 POLA2 NHERF1 PLCB4 BAIAP2L1 TLR4 TSPAN2 SMPD1 CISH PARD6B ERMP1 CENPF ZBTB16 GRHL1 CDK17 MAP4K4 SSX2IP KDF1 SNRPE MCM2 SHANK2 DSC2 B3GALNT1 MNS1 CCDC85C PLPP6 IFFO1 ZNF827 GSTO2 ST3GAL5 INPP4B DDB2 TRPS1 ZNF335 NPNT TATDN1 KDM5B SSBP2 SERTAD4 HID1 USP43 ATP1B1 BPNT1 FAM114A1 ZMYM2 PRLR STC2 TPD52 FKBP5 TENT4A EMP3 MAP7 ANTXR2 UBE2C ERI2 LRP11 TUT7 IL20RA DNM1 TMEM254 KPNA3 ADGRE5 SMYD3 NTN4 SHB PER1 DCAF12 FYN SYDE2 TK1 PDE4DIP MB SORBS2 PATJ AFDN TOP2A ARID1B SEMA3F AGR3 TM4SF18 ARHGEF26 PAWR OAZ3 EXPH5 PIN4 KRTCAP3 FBXO3 TMPRSS3 SOX6 ROGDI ZG16B KIF4A TMEM106C SPTSSA LNX2 TRAPPC6A TESMIN CPS1 CASK NDST2 SYBU FANK1 FNBP1L ARID5B VASH2 NOS1AP GINS2 MATCAP2 CNR1 MAL2 WWC1 ADAMTS7 ELAVL2 CGN MYO6 CHMP4C TMEM255B AGR2 PTGS1 TULP4 CREB3L4 CSE1L DSCC1 MACROH2A1 CDC25A ENSA AMOTL2 SLC38A9 LTF IFT81 ZNF85 BICD1 VEPH1 KLF12 GCNT2 STX6 PAX9 PKIB C3orf52 GCNT1 PODXL EPHB3 TCEA3 CCDC34 JPT1 SMAD1 TOX3 NEDD4L EPB41L5 CDS1 TMSB15A HILPDA DTX1 NKX3-1 PLCH1 SH3KBP1 BIN1 KIAA1217 HPS1 PDLIM5 PTPRF MAGI1 NFIA FRMD3 ARHGAP29 CCDC92 BASP1 SH3BGRL3 SHROOM3 CDC50B MCM4 MARVELD3 SDR16C5 RASEF PAK3 FXYD5 SYNE4 BZW2 PTTG1 PRR5 IGSF3 VAV3 LRRC1 RAB25 IRF6 GGCT ELF3 RHPN2 IDH2 TSPYL5 ST3GAL2 CBX2 EDN1 ATP2B1 CHST7 RDH13 JPT2 NEK2 TRIO TSPAN15 FOXA1 SUV39H2 GRHL2 MARVELD2 KLF7 ISCU HIPK2 FLII KIF16B FMNL2 EIF4ENIF1 ZNF77 POLR2A ARHGEF2 KIF1B GGCX ZNF750 PLEKHG2 CENPA CDCA2 SLC22A5 COX6C OVOL2 MPZL2 CHST11 LPGAT1 ZNF90 SEPTIN6 BSPRY PARD3 EPCAM LRATD2 NFRKB TOM1L1 NT5E GPR137C IRX3 TM4SF1 PPFIA3 IRX5 RERE COBL APOBEC3F BIRC5 FAXC PPP1R9A RASSF7 MECOM TC2N JAG2 DDIT4 SPINT2 EBF1
Column: 1471-2164-13-619-S2.xlsx-Mammosphere-ensg

Genes (690): AIF1 MMEL1 GPAT4 KLF2 HMOX1 EEF1G SPDEF SELENBP1 MVP GATA3 SOD2 MAF STOM CTBS DAG1 EGFL6 LTB SDC1 ID2 NBL1 DCN EDC3 TMEM63A PALM UBQLN4 TPM4 MTUS1 CERS2 EMP1 S100A14 PCBP1 TRPS1 IER2 HLA-E CCL2 ID4 SLC7A7 SDF4 VSIR DFFA CLIC3 ZBTB7B IARS2 JUND JUNB DDX5 RNH1 SLIRP ANXA1 CHCHD5 GPX1 IGFBP4 CREG1 PROCR POGK ARHGEF16 GLUL FAM89B RAB5C EIF4EBP1 PYGB MAP4 MESP1 ENAH CREB1 CCDC80 HAMP ALDH1A3 CCR1 UQCRQ COTL1 F12 VTN PYCARD FCGR1A GPRC5C ID1 ACVR1B GDI1 CCDC47 MAL2 DVL3 ZNF205 HGSNAT POLDIP2 MARCO ERBB3 SELENOW SLC2A5 UBE2Z CD69 ARF4 TFRC CAVIN3 ITGA3 DDT MAN1A1 ARPP19 DCXR CSNK2B WDR45B S100A8 GSTP1 CD74 NPC2 PIK3CD COL6A2 POLR3H CEACAM6 THEM6 PPP2R5A HLA-DPA1 PIK3R3 COA3 POLR2A PUM1 PLIN2 UBE2E1 HGS HID1 TNS3 CLDN7 ACTG1 SERPINB2 TFF1 TMEM25 RIOK3 PSAP SPTLC2 LXN EMC4 EMILIN2 HCFC1R1 RPS8 COPZ1 TSPAN13 LY6E CDC37 TEX261 AGTRAP MRPL57 PLTP TMEM106C SLC40A1 NAPRT CANT1 COL4A2 RAC1 PTMA SYVN1 RPLP1 RPL30 DEGS2 NDUFA9 NFKBIA CSF1R CAPS POMP ITGB1 ARF1 RNASE1 HTRA1 LIMA1 DNAJA4 NNMT COXFA4L3 PDZK1IP1 SNAPC1 PLPBP ANXA5 PRKAR1A FCGR3A ATP1A1 TNNT1 EZH1 MYL6 CCNB1IP1 LGMN CNN3 SIAH2 TM7SF3 TNFSF12 CCND1 SPI1 UFC1 MELTF VKORC1 GRN VPS29 CCN2 CALM3 RPL32 SEC63 C1QA QPCT STUB1 CD4 ACE SQSTM1 NFKBIZ PTPRF BAIAP2 NECTIN4 IGFBP6 POLR1D LYZ PDLIM3 RNF170 DHRS13 MUC13 B2M TIMP1 CDH11 DSP VAT1 FCGRT ARPC2 ASPSCR1 TAGLN HMGN1 ATP6V0C GPC1 PGM1 PLEKHA6 SEMA3B LGALS1 HLA-DRA HCK RAB26 MSR1 PHC2 BGN RPL35A RAB25 IFNGR2 YWHAZ PKM ELOB TGFBI ACTB CLDN1 RHPN1 SERPINH1 SOD3 ANXA2 LYN PEBP1 ITM2B GDF15 TM4SF1 LYPLA1 HSPB8 COX5A DNM2 MSN PHPT1 H2AZ1 PXDN ESPN LDHA CLIC1 RPL23A CREB3L4 FOLR2 CLTA DUSP1 CRYAB BTG2 COL3A1 TRAF4 CRISPLD2 MRPL22 ZFP36L1 LIMK2 SPATA20 GYPC TACSTD2 C1QB PERP ATF5 TLE5 C1R ENPP2 CANX RNASET2 RPS20 SLC43A2 SCGB1D2 ZNF365 TOMM20 HLA-DPB1 BTG1 FLNC RPS9 ARF6 KCNH2 LETMD1 CD248 ATP2B4 ARHGAP27 ATOSA FCN1 MMP14 MYADM PBX1 FXYD3 VAMP5 FSTL1 ZFAND6 GJA1 NME3 KLF9 CLU GABARAP LMNA COG2 ANXA3 PDLIM5 COX4I1 PLS1 MT2A TAX1BP3 YES1 RGL2 JUP TSPAN4 SCGB2A2 NPEPPS MRPS23 MAGOH EEIG1 C1QC AGR2 ENSA MRPS26 TMED3 DPYSL3 DES COL6A1 DPYSL2 TSPAN3 HK3 ZFP36L2 UBE2S CXCL14 KAT6A CAMK2N1 TCF12 ID3 TRAM1 GRB14 NT5DC2 CD44 NHERF2 CRIP2 CALU ASH2L RPL14 C3 TRPM4 PILRB PLS3 RPS29 TPM2 DHCR24 HSPB1 EIF2AK1 DUSP4 MRC2 SERF2 JOSD2 RPL10 METRN LAD1 ATP5MC2 HARS1 CITED4 PLPP2 HSPB7 MRPL18 CPT1B BSG PRPF3 CD163 SLC2A11 BIN1 SMIM19 GOT2 TMSB10 GLRX SERPING1 ANAPC11 EEF1A2 S100A9 GOLGA7 CHI3L1 FBLN1 EVL VWA1 PIGT OAZ2 VDAC3 MRFAP1L1 NPLOC4 LLGL2 HLA-DMB IRAK1 DGCR6L NUCLEOLIN LUM MAPKAPK2 SPCS1 CYB561 LZTS2 XBP1 ACTR1A FSCN1 NPTN FN1 MALL SLC7A8 RGS16 DUS1L SCYL1 TMEM147 C1S LRP1 PER1 INMT CCL4 STARD10 FNTA MED25 PAFAH2 FKBP4 RAB3B CNNM4 FKBP5 SUMF2 DDB2 IFI6 TMEM101 CST3 ASAH1 LAPTM5 CCNI CFHR1 RBM39 CACNA1I BOLA1 YTHDC1 NGRN CENPT CXCL6 FBXW5 RPS25 RASSF7 TMC6 OGDH WBP2 ITGB4 SLPI RPL29 RPL13A KLK11 LGALS3 KLF6 LSM1 GPRC5A PTP4A1 ELF3 DCTN3 GNAI2 PCBD1 CYBA PLAT TRIP6 SRP14 APP COLGALT1 BMI1 SH3YL1 CAPN6 KRT5 EMP3 EPS8 RPL28 FASN C2 LTAP1 CMTM3 PRORP C1QL1 TGM1 EEF2 EIF2AK4 GSDME SPP1 SULF2 RPL23 SHROOM1 PMP22 RRAGA COL1A2 HEBP2 CIRBP EPS8L2 FAM32A VPS28 SLC25A6 DAB2 CRIP1 TNFRSF12A FAS WFDC2 PSMA3 MCL1 FN3K SYNGR2 RBX1 UBE2Q1 PLPP5 MAP4K5 SERINC2 TFF3 NFIX AQP3 MTA1 PHF12 ACTN4 ALDH3B1 H1-0 PFN1 SLC50A1 MRPS12 ATP5F1D TOMM40 NEDD9 FOXA1 BCAT1 CD46 NCAPD2 CCT3 AMZ2 MAP3K11 SLC39A4 SLC20A2 GAS6 CDKN1A ALCAM TSC2 HBB ADAR ATN1 KTN1 BPIFB1 CTPS2 ANXA9 SPINT2 ODC1 FLYWCH1 SPG21 CCN1 ROGDI TPP1 GPX4 MLPH RAB11FIP1 VMP1 HIF1A CYBRD1 SERPINE1 CD276 S100A10 VDAC1 NPDC1 AHSA1 MARCKSL1 SND1 SCAMP3 SCCPDH PSMD7 PLXND1 DDR1 TMEM156 CD14 CD99 LTBR EHF IKBKB PTPRH PVALB GPNMB TMEM62 SPARC VTCN1 ITGB2 NPM1 HSP90AB1 MAZ TNFRSF1A SEPHS2 CTSB FKBP1A GTF3C2 ALDH2 SURF4 DDOST COL5A2 EMILIN1 TCEAL4 PLD3 TNFSF10 PRG4 CENPL JADE2 INTS3 HSPG2 ANPEP RPS27L ITLN1 FRAS1 AZGP1 KDELR2 PSME1 YBX3 TNFRSF11B IDUA ALDOA TPT1 SLC12A2 ANKHD1 FLII MUC1 SLC25A29 YKT6 THY1 PES1 TRIM11 DCAF6 AP2M1 EHD1 FXYD5 SRM FMOD SLC37A1 SLC39A8 GRM7 IL1R1 H3-3A GAK ELAPOR1 HOXB2 UGT2B11 COXFA4 SPINT1 TPD52L1 SLC13A2 CALR FLNA ST3GAL5 CPNE2 DPP4 S100P HAS1 FAU CPXM1 SPAG16 H1-10 ITGB5 RPS5 PSMD9 HOXC10 PYCR3 RPL34 TAPBP NQO1 GOLGA5 BTF3 CAV2 PARN ATP5MC1 SERHL2 APLP2 EIF4EBP2 MYL9 ETS1 SLC44A4 EFNA1 ATP6AP1
Column: 1471-2164-13-619-S2.xlsx-CD24_CD44-symbol

Genes (696): TFRC LLGL2 SIAH2 SELENBP1 FKBP1A OAZ2 TMED3 ARHGEF28 ANPEP CCN1 RIOK3 MRPL57 PES1 SND1 CALR CREG1 SERF2 CENPT VTCN1 TSPAN13 PCBP1 ARF4 MSR1 SCYL1 LAD1 MRFAP1L1 CEACAM6 TMEM63A TNFRSF11B LGALS1 SLPI SCGB2A2 FASN CREB1 GPRC5A YTHDC1 GRM7 RPLP0 FCN1 FCGRT FOLR2 TNFSF10 HLA-E S100A8 SLC40A1 NFKBIZ H1-10 PHC2 TMEM62 JOSD2 DPYSL3 VSIR EIF4EBP2 CTSB RNASET2 SLC25A29 AP2M1 FKBP5 BTF3 SOD3 IL1R1 C1QL1 METRN HLA-DPA1 STARD10 DVL3 PLAT HBD MAP4 ANXA5 SPP1 HMOX1 MRPS23 COX4I1 DGCR6L AQP3 CAPS ATP2B4 EMILIN2 MED25 RRAGA NHERF2 FSCN1 MYADM RPS20 RPS3 COA3 FN1 HSPB1 ATP1A1 ENSA ITGB1 DUSP1 CITED4 CCN2 CAPN6 RPL32 AZGP1 ATN1 TSC2 MRC2 IGFBP6 ATP6AP1 RBX1 PPP2R5A GSDME BTG1 MARCO HID1 HIF1A SDF4 FLNC CSNK2B DCAF6 EVL SMIM19 RPS16 AGR2 PHPT1 SRM STUB1 UBE2S MUC13 GABARAP MVP ARPP19 FRAS1 BAIAP2 ATP5MC1 TOMM20 JUP FCGR1A F12 HOXB2 BTG2 CSF1R PLS1 THEM6 DAB2 SERHL2 CPNE2 CTBS SPDEF SURF4 NIT2 GPRC5C GATA3 ACE NFIX CD4 PARN MAL2 NQO1 LY6E LTAP1 NPEPPS SEPHS2 HCK ACTB CENPX NPTN TFF3 GOLGA5 DCN GAK RPL23A JUND DCTN3 RNH1 ASH2L ACTG1 S100A10 SEPTIN8 HSPG2 CYBA COL1A2 MINDY4 TMEM106C KDELR2 DFFA TMEM156 ITGB2 IRAK1 SDC1 FN3K DPP4 FAS PSME1 FAM32A INTS3 H1-0 GDI1 FMOD SCCPDH RPL28 HARS1 TIMP1 KLF9 EDC3 ALDH3B1 CXCL14 S100A14 PDZK1IP1 LMNA GPNMB BMI1 COTL1 TAPBP PLEKHA6 MESP1 MTUS1 GLUL GAS6 PVALB DNM2 MARCKSL1 ROGDI CIRBP BOLA1 DCXR THY1 EIF2AK4 CCND1 RPL34 DDT CLIC1 CPXM1 CD14 CTPS2 MAGOH COXFA4 SLC39A4 POLR3H RPS9 MAP4K5 KCNH2 DDR1 DUSP4 MLPH PLPBP PSMD7 LGMN STOM SLC13A2 RBM39 TNFSF13 PYCARD ACTN4 EMILIN1 LYZ ANKHD1 SPG21 LUM BGN KTN1 ATP5F1D CD44 ANXA3 SLC25A6 ELOB MRPS26 FSTL1 BPIFB1 NME3 TPT1 POLR1D SRP14 GSTP1 NAPRT TRAF4 KLF6 RAC1 ADAR CACNA1I MRPS12 ARHGEF16 TNNT1 MUC1 KRT5 HCFC1R1 ANAPC11 NGRN CD46 RPS19 MSN RPS5 BSG COL6A2 TMEM101 DEGS2 SELENOW RGL2 ACTR1A MALL MRPL22 LSM1 MRPL18 LRP1 HAS1 EEF2 SNAPC1 DNAJA4 AIF1 C1QC CD248 RPL29 VPS29 SLC2A5 NDUFA9 GDF15 CLTA TM4SF1 TMEM25 FLII C1R ST3GAL5 DES ARHGAP27 MCL1 NPLOC4 WBP2 EIF4EBP1 PTPRF LZTS2 TMEM147 DHCR24 SELENOF BCAT1 ID2 HAMP PLPP2 GOT2 SLC7A8 EHD1 EMP1 RPS29 PDLIM3 FNTA ACVR1B NEDD9 GOLGA7 PRKAR1A CD69 SPAG16 GJA1 UBQLN4 HSP90AB1 RAB25 LDHA CCL2 CYB561 RPS27L CCDC80 SLIRP EPS8 CDH11 SLC50A1 RPL23 LXN DDB2 PEBP1 PHF12 VDAC3 PSAP RASSF7 SERPINE1 PROCR MAP3K11 SEC63 CENPL MELTF NPDC1 TMSB10 CDC37 IFNGR2 CXCL6 EIF2AK1 ARF1 NECTIN4 COLGALT1 SCAMP3 TAGLN FXYD3 POMP TNFRSF1A SPARC HSPB8 MAF ITGA3 ALDH1A3 BIN1 HLA-DRA COL3A1 CANX SPATA20 DDX5 KLF2 CLDN7 COL6A1 PTP4A1 IARS2 RPL30 C1QA GPC1 CCT3 PUM1 CST3 HLA-DPB1 IKBKB HSPB7 SQSTM1 TRAM1 FLYWCH1 CD74 YWHAZ FLNA LAPTM5 CNN3 GYPC TMC6 VTN TRPS1 SPTLC2 H3-3A POLR2A TM7SF3 FAU CYBRD1 NUCLEOLIN CMTM3 CHCHD5 JADE2 VAMP5 EPS8L2 COL5A2 CCNI ERBB3 SLC20A2 CCR1 NNMT FKBP4 GLTP MAPKAPK2 TEX261 VKORC1 MYL6 SERPINB2 TGFBI HOXC10 ANXA9 ZFAND6 HK3 UBE2E1 SPI1 PAFAH2 MTA1 PGM1 SLC2A11 MT2A NT5DC2 SLC43A2 HGSNAT ODC1 GTF3C2 PSMA3 PTPRH NPC2 ID1 HMGN1 CD163 SYVN1 ZNF205 PYGB VAT1 CERS2 RGS16 TPM2 ALDOA TCEAL4 DPYSL2 CALU POGK UFC1 ALCAM TACSTD2 XBP1 IGFBP4 TNS3 SPINT1 LGALS3 ANXA1 S100P CLU RPLP1 ITGB5 CD276 TPM4 PTMA SERINC2 TRIM11 SULF2 ARF6 CFHR2 CALM3 ELAPOR1 UQCRQ H2AZ1 ENPP2 ZFP36L1 CNNM4 RPL10 WDR45B GPX1 SYNGR2 UGT2B11 PIGT POLDIP2 C3 CRIP1 MYL9 EGFL6 TSPAN3 NFKBIA HEBP2 EMC4 RPL14 TSPAN4 SPCS1 PBX1 SHROOM1 CANT1 EMP3 RPS11 ATP5MC2 COG2 ENAH TAX1BP3 TRIP6 HTRA1 CLDN1 RHPN1 CAVIN3 SUMF2 PLS3 SLC12A2 ETS1 CAV2 FBLN1 ID3 PXDN PMP22 RPL35A FBXW5 KAT6A YES1 SLC39A8 GRB14 SERPINH1 ITGB4 RPS8 LYPLA1 NPM1 EEIG1 IER2 PRPF3 PYCR3 UBE2Z LIMK2 SLC44A4 GPAT4 B2M PRORP AGTRAP CCNB1IP1 CDKN1A PRG4 SLC37A1 VMP1 COX5A RAB5C SEMA3B VPS28 LIMA1 HGS PERP FOXA1 ALDH2 RAB26 FXYD5 PCBD1 QPCT TCF12 CHI3L1 SH3YL1 PSMD9 CCDC47 MAZ GLRX ZNF365 CRYAB APLP2 IDUA PER1 KLK11 TUT1 GNAI2 RPL13A PIK3CD ID4 PALM AHSA1 PLXND1 RAB3B ASPSCR1 PFN1 MMEL1 TFF1 SCGB1D2 EZH1 TPP1 COXFA4L3 MMP14 ATOSA PLPP5 DAG1 YBX3 EHF ZBTB7B RPS25 WFDC2 ATP6V0C YKT6 DHRS13 COPZ1 JUNB ESPN ITLN1 TPD52L1 MAN1A1 DUS1L CAMK2N1 S100A9 CREB3L4 TGM1 PKM OGDH IFI6 GPX4 RNF170 ELF3 SPINT2 ZFP36L2 PDLIM5 EEF1A2 FAM89B SLC7A7 CRIP2 ITM2B TRPM4 TLE5 C2 NCAPD2 LETMD1 ASAH1 ATF5 CD99 EFNA1 PLIN2 APP LTBR TOMM40 CRISPLD2 PLD3 RNASE1 PLTP RAB11FIP1 ANXA2 UBE2Q1 AMZ2 RPS17 GRN C1QB LTB COL4A2 CLIC3 C1S TNFRSF12A DSP CPT1B VDAC1 SERPING1 PIK3R3 ARPC2 PILRB VWA1 FCGR3A
Column: 1471-2164-13-619-S2.xlsx-CD24_CD44-ensg

Paper: PMC3546428 (part 2 of 2)
